Source: Rummagene, which extracts columns of genes from supplementary tables. Genes are given as human symbols even where the study used another organism, and not in the table's order.

Genes (97): COPS8, CUL5, SLC9A6, RBM25, LOC389831, STXBP1, EIF1B, ZNF738, DZIP1, CHEK2, HNRNPH3, SLC2A3, MLLT11, ISM1, UAP1, WDR3, SSX2IP, F2R, SV2A, LYRM7, GNG10, NCAPG, S100PBP, BMPR2, MDH1, HSPA13, STC1, OSBPL11, ASAP1, VBP1, OSTM1, C19orf12, PDE4B, MGAT2, LTBP2, LRRC49, MOXD1, CXCR4, IGF2BP1, VMA21, BCL2, SFXN1, ARL8B, NMT2, XRCC5, MAP3K20, ADGRL2, BPNT2, DCLRE1B, RNGTT, SLC25A32, CDK14, MSN, NIN, MAP4, ACTL6A, ELAVL1, GLS, CEP170, ATPAF1, TMEM158, PRKAR2A, PIK3CD, C21orf91, FAM216A, ETV1, BNIP2, PTAR1, CHN1, RAD17, PER3, CEP41, DENND5B, MRPL3, LTAP1, ARL10, GCNT2, RNASEH1, SLC4A7, FGFR1OP2, CRIM1, DCAF17, SIMC1, CHSY1, PLD6, ZNF827, CENPE, NSD2, OPA1, ENTPD4, PBK, JMJD1C, DNAJC24, FBXL7, ADO, DENND5A, RAP2A
Column: pone.0102625.s003.xls-ZFP36_Class2_AREDs-Supplementary_Table_1_Inferred_target_mRNAs_for_ZFP36_family_members
Caption: elements in their 3′UTRs, the list of candidate target genes for ZFP36 family members (**Table S1**)  Inferred target mRNAs for ZFP36 family members. (XLS)  Click here for additional data file

Genes (69): RMI1, KIF3A, HNRNPH3, ADO, BNIP2, HOMER1, FAF1, RPL15, TXLNG, BCL2, FAM169A, ELAVL1, CGGBP1, C19orf12, DMXL2, NAP1L4, PIK3CD, C21orf91, TWIST1, DSCC1, ARL10, TBL1X, PRKAR2A, MDH1, UBL5, DOCK8, CPEB4, LSM11, CEP170, CHN1, SLC4A7, SSX2IP, CLDND1, ATP2A2, CDK14, MLLT11, CIRBP, IGF2BP1, RNGTT, PDHX, RNASEH1, MYEF2, CDC73, RAD1, CCNE2, ENAH, LTAP1, ZCCHC10, LYRM7, SNX1, OPA1, PSMG1, RFX7, RC3H2, KCTD15, TIFA, MSN, SINHCAF, SEMA6A, DLAT, PFDN4, DZIP3, LOC389831, SERTAD2, RNF145, MMGT1, ATPAF1, MBD4, HDIP1
Column: pone.0102625.s003.xls-ZFP36_Class2_AREDs-Unnamed_4
Caption: elements in their 3′UTRs, the list of candidate target genes for ZFP36 family members (**Table S1**)  Inferred target mRNAs for ZFP36 family members. (XLS)  Click here for additional data file

Genes (158): PPP4R1, RAB28, STARD3NL, SLC16A9, VEZT, ITSN1, ZNF827, LRRC49, BIRC3, SLC2A3, ACSL4, RNGTT, ARHGAP29, BNIP2, SERTAD2, KIF11, SLC9A6, MACF1, SLF1, TWF1, PIK3CG, ATP2A2, SLC4A7, SFXN1, PPP2R5E, NRXN3, ZMYM6, ASAP1, SNAPC1, PLD6, SPIN4, DNAJC24, KIF3A, FAM221A, EFEMP1, CCNE2, CCDC14, PPP1CB, SEMA3D, TTF2, OSMR, MERTK, OTUD6B, BTF3L4, OCIAD1, ZC3H12C, CEP170, DZIP3, ZCCHC10, LAPTM5, MDH1, HBS1L, PBK, ANLN, DESI2, EDNRA, IL11, BCL10, NTAQ1, RBM25, NMT2, ULK2, ZNF638, CLDND1, NOTCH2, LYRM7, HBEGF, FDX1, ENPP4, GEMIN5, CENPE, CD55, TBC1D31, TXNRD1, MYO19, DENND5B, WDFY3, PNISR, RNF146, CENPQ, CUL5, FGFR1OP2, WDR3, PJA2, ENAH, NSD2, AGPS, ANKRD50, NCAPG, ZNF718, BRD2, MAP3K20, RNF138, LMNB2, ASPH, FBXL7, RPS6KB1, GCNT2, KATNAL1, AGK, XTBD1, DCAF17, LTBP2, ZNF185, THAP10, UHMK1, DENND5A, HNRNPH3, RFX7, GABARAPL1, FAM216A, GALC, NEK6, OPA1, RNASEH1, BPNT2, STK39, ADGRG6, PTBP1, BMPR2, GNG4, MGAT2, CRIM1, DSCC1, MB21D2, MAP4, VBP1, RRM2, GNG10, FGD6, JMJD1C, DMXL2, COPS8, C21orf91, CYFIP1, RRM2B, DCLRE1B, DRAP1, VGLL3, PIK3CD, C1D, TRAF3IP3, MOXD1, GPR37, SLC35F5, LYSMD2, TXNDC9, XRCC5, FAM169A, HDAC1, CHSY1, TBL1X, ZNF738, BAZ1A, VMA21, HSPA13, USP46, PRKAR2A
Column: pone.0102625.s003.xls-ZFP36_Class2_AREDs-Unnamed_9
Caption: elements in their 3′UTRs, the list of candidate target genes for ZFP36 family members (**Table S1**)  Inferred target mRNAs for ZFP36 family members. (XLS)  Click here for additional data file

Paper: PMC4094554
